Paper: PMC3919534
Gene lists read by software from the paper's tables and supplementary files (Rummagene). Names were converted to human gene symbols, whatever the organism studied; row order is not kept.

Column: v1.xml-Table_1-Top_20_genes_siRNAs_significantly_potentate_CDDO-Me_in_A375_cells
Genes (16): ATP2A2, FLII, FOXK2, GMPR, GNPAT, HLCS, HOXC9, IRX4, ITGAX, KIF5A, NKX2-8, SETDB1, SPINT2, SSX1, SUMO1, UPP1
